Paper: PMC11792199
Gene lists read by software from the paper's tables and supplementary files (Rummagene). Names were converted to human gene symbols, whatever the organism studied; row order is not kept.

Column: 10020_2025_1111_MOESM2_ESM.docx-1-Antibodies
Genes (10): ACSL4, ATG5, CD9, GOLGA2, GPX4, HMOX1, PDCD6IP, TIMM23, TSG101, YAP1
